Paper: PMC10034127 (part 17 of 19)
Gene lists read by software from the paper's tables and supplementary files (Rummagene). Names were converted to human gene symbols, whatever the organism studied; row order is not kept.

Column: mmc8.xlsx-Sheet1-Unnamed_46
Genes (1934): AADAC, AADAT, AARSD1, AASDHPPT, ABCA6, ABCA9, ABCB5, ABCC11, ABCD2, ABCD3, ABHD12B, ABHD17A, ABHD17B, ABHD17C, ABHD3, ABI3BP, ABRA, ACAT1, ACHE, ACIN1, ACKR4, ACO1, ACOT11, ACOT9, ACP1, ACP3, ACSL1, ACTA1, ACTBL2, ACTC1, ACTL6A, ACTN2, ACTR8, ACVR1B, ACYP2, ADAD1, ADAM18, ADAM7, ADAMTS16, ADAMTS18, ADAMTS20, ADAT1, ADAT2, ADCY2, ADCYAP1, ADGRF3, ADGRF5, ADGRG2, ADGRL3, ADGRL4, ADH4, ADH6, ADH7, ADHFE1, ADI1, ADK, AEBP2, AGBL2, AGPAT5, AHI1, AHRR, AK7, AK9, AKAIN1, AKAP17A, AKAP5, AKAP7, AKR1C4, AKR1D1, ALDH9A1, ALG10B, ALG9, ALKAL1, ALOX15, ALPK2, AMN1, AMOT, AMPD3, ANGEL2, ANGPT1, ANGPTL5, ANKDD1B, ANKHD1, ANKRD29, ANKRD34C, ANKRD49, ANKRD50, ANKRD54, ANKRD55, ANKS1B, ANKUB1, ANO2, ANO3, ANO5, ANP32B, AP3B1, AP3B2, APAF1, API5, APLN, APOB, APOBEC3H, APOBEC4, APOL4, APPBP2, APPL2, AQP11, ARAP3, ARB2A, ARF6, ARG1, ARGLU1, ARHGAP42, ARHGAP6, ARHGEF38, ARHGEF6, ARHGEF7, ARID1A, ARL14EPL, ARL4D, ARL5C, ARL6, ARL6IP6, ARMC10, ARMC2, ARMC8, ARMCX5, ARNT2, ARPP21, AS3MT, ASAP1, ASB5, ASF1A, ASIC4, ASPN, ASTN1, ASTN2, ATAD2, ATG10, ATG12, ATG4C, ATOH7, ATOSB, ATP11C, ATP12A, ATP13A3, ATP1B1, ATP1B4, ATP2A2, ATP2B3, ATP2C1, ATP6V0C, ATP8B2, ATP9B, ATPAF1, ATRX, ATXN10, ATXN1L, ATXN7L2, B3GALNT2, B3GAT1, B3GNT4, B3GNT7, BAAT, BANK1, BANP, BAZ1A, BAZ1B, BBOF1, BBS7, BBS9, BCDIN3D, BCL2L11, BCO2, BCOR, BDH1, BECN1, BEGAIN, BEND2, BEX3, BIN2, BIRC3, BIVM, BLOC1S2, BLOC1S6, BMP4, BMP6, BMPR1B, BOD1L2, BOLL, BORA, BRCA2, BRD4, BRSK2, BRWD3, BTC, BZW2, C10orf53, C10orf88, C10orf90, C11orf96, C12orf75, C15orf40, C18orf63, C1D, C1QL3, C1QTNF3, C1QTNF9B, C1S, C2orf66, C2orf68, C2orf69, C3AR1, C3orf52, C3orf80, C4orf33, C4orf51, C5orf24, C7, C7orf57, C8orf34, C8orf76, C9orf85, CA1, CA9, CAAP1, CABP4, CACNB2, CACNB4, CADM2, CADM3, CADPS, CALHM4, CAMSAP1, CAP2, CAPN10, CAPN9, CARD11, CARD19, CARMIL1, CARNMT1, CASP1, CASZ1, CATSPERT, CAV1, CBLN2, CBR1, CC2D2A, CCBE1, CCDC102A, CCDC121, CCDC122, CCDC126, CCDC14, CCDC152, CCDC158, CCDC169, CCDC179, CCDC47, CCDC73, CCDC83, CCN1, CCN3, CCN5, CCNG2, CCNJ, CCNK, CCP110, CCR6, CD1D, CD200R1, CD300LG, CD36, CD40LG, CD46, CD58, CD69, CD82, CD99, CDC23, CDC27, CDC50A, CDH12, CDH7, CDH8, CDH9, CDK4, CDKL3, CDKN3, CDY1, CDY1B, CEACAM1, CEACAM8, CELF4, CEMIP, CENPH, CENPK, CENPN, CENPQ, CEP126, CEP135, CEP19, CEP44, CEP57L1, CEP70, CEP83, CEP85, CERS2, CFAP300, CFAP418, CFAP52, CFAP65, CFAP68, CFAP90, CFAP92, CFHR3, CHAMP1, CHD7, CHD9, CHEK1, CHIT1, CHORDC1, CHRFAM7A, CHRNA3, CHRNB1, CHTF18, CIBAR1, CKAP5, CKMT2, CKS1B, CLDN10, CLDN23, CLDN8, CLEC12A, CLEC14A, CLEC2A, CLEC4M, CLEC6A, CLMB, CLN5, CLP1, CLTC, CMYA5, CNEP1R1, CNGA1, CNGA3, CNIH4, CNOT1, CNOT12, CNOT4, CNOT7, CNR1, CNTN1, CNTN3, CNTN4, CNTN5, CNTN6, CNTNAP2, COBL, COG8, COIL, COL11A1, COL14A1, COMMD3-BMI1, COQ10A, COQ4, COX10, COX11, COX17, CPED1, CPLX4, CPM, CPNE4, CPNE8, CR2, CREBBP, CREG2, CREM, CRHBP, CRISP1, CRISP2, CRLS1, CRNKL1, CRYM, CRYZL1, CSAD, CSF2RA, CSMD2, CSMD3, CSRP3, CST3, CSTF2T, CTCFL, CTH, CTNND2, CTSS, CTTNBP2, CXCL11, CXCL13, CXCL5, CXCL8, CYB5R4, CYLC2, CYP19A1, CYP24A1, CYP26B1, CYP27C1, CYP2C8, CYP3A7, CYP51A1, CYP7A1, CYRIA, CYTH2, CYYR1, DAB1, DAOA, DAPP1, DAZ1, DAZ2, DAZ3, DAZ4, DAZL, DBF4, DBR1, DCAF1, DCAF12L1, DCAF4L1, DCAF4L2, DCAF8, DCC, DCHS2, DCLRE1C, DCN, DCT, DCUN1D4, DDI1, DDX3X, DDX3Y, DDX4, DDX42, DDX60, DEF6, DEFB1, DEFB103A, DEFB103B, DEFB132, DENND3, DENND6A, DEPDC1, DEUP1, DGKB, DHRS7B, DHX35, DIAPH3, DICER1, DIO2, DIPK2A, DMC1, DMD, DMRTC1B, DNAAF4, DNAH5, DNAI4, DNAI7, DNAJA4, DNAJC12, DNAJC18, DNAJC19, DNAJC21, DNAJC25-GNG10, DNASE2B, DOCK4, DOCK5, DOCK9, DOT1L, DPH5, DPP8, DPY19L3, DPYD, DRC1, DRC4, DRD1, DSC1, DSCC1, DSG1, DSN1, DSP, DTWD1, DUSP22, DUSP28, DYNC1I1, DYNLT1, E2F6, E2F8, EBF1, ECH1, ECM2, EDAR, EDN3, EFEMP1, EFNA2, EGF, EGLN1, EGLN3, EID2, EIF1AY, EIF3F, EIF3J, EIF4E, EIF4E3, EIPR1, ELAVL4, ELF5, ELK4, ELOC, ELOVL4, ELOVL5, EMC8, EMCN, EML1, EN2, ENAM, ENC1, ENDOV, ENKUR, ENO4, ENPEP, ENTPD3, ENTPD5, EPB41L2, EPHA6, EPN2, EPSTI1, ERAP1, ERAP2, ERCC3, ERCC4, ERCC6, ERF, ERG, ERH, ERI2, ERLIN2, ESM1, ESYT3, ETAA1, ETFBKMT, ETFDH, ETS2, EVC2, EVI2B, EXOC6B, EXOSC6, EYS, F13B, F2, F2R, F5, FA2H, FABP1, FABP2, FABP7, FAHD2A, FAM124B, FAM13A, FAM153A, FAM185A, FAM227B, FAM3C, FAM47C, FAM50B, FAM8A1, FAR2, FASTKD4, FBXL4, FBXO22, FBXO28, FBXO3, FCGR2B, FDFT1, FERRY3, FEZ1, FFAR1, FFAR4, FGF13, FGF16, FGF20, FGF23, FGF9, FGFBP3, FGL2, FGR, FH, FHL3, FILIP1, FILIP1L, FIP1L1, FJX1, FKBP14, FKBP9, FLI1, FMN2, FMO3, FMOD, FOCAD, FOXD2, FOXO4, FOXO6, FOXR2, FPGT, FPGT-TNNI3K, FRG2, FRG2B, FRG2C, FRMD4B, FRMD7, FRMPD2, FRMPD3, FRRS1, FSAF1, FSCB, FSHB, FST, FTMT, FUCA2, FUT8, FXYD3, FYB1, FZD10, G3BP2, GAB3, GABBR1, GABRA2, GABRG2, GABRR1, GALC, GALNT13, GALNT18, GALNT7, GANC, GARIN5B, GART, GAS1, GAS2, GAS2L3, GASK1B, GATM, GBGT1, GCHFR, GDAP1, GDF6, GDPD1, GEMIN5, GIMAP6, GIPC2, GJA3, GJC2, GK, GK2, GK5, GLCE, GLDN, GLG1, GLMN, GLRA2, GLRA3, GLYAT, GMFB, GNA14, GNAI3, GNAL, GNG10, GNG13, GNGT1, GNRH1, GOLGA6A, GOLGA6B, GOLGA6C, GOLGA6L4, GOLGA7B, GOLGA8F, GPAM, GPATCH2, GPATCH8, GPHRA, GPHRB, GPR137B, GPR141, GPR15, GPR150, GPR155, GPR171, GPR173, GPR20, GPR22, GPR3, GPR34, GPR35, GPR37, GPR65, GREM1, GRHL1, GRID2, GSAP, GSG1, GSTM3, GSTM4, GTF2H2C, GUCY1A1, GUCY1B1, GULP1, GYPE, H2AC13, H2AC8, H2AJ, H3-5, HAGH, HAS3, HAUS3, HAVCR1, HCAR1, HDGFL3, HEATR3, HEATR4, HELQ, HERC3, HGF, HIRIP3, HLA-A, HLA-E, HMGCLL1, HMMR, HNRNPDL, HNRNPF, HNRNPH3, HOMER1, HOXA3, HOXB4, HOXC12, HOXD11, HPCAL1, HPF1, HS3ST4, HSF2BP, HSF5, HSPB3, HSPE1-MOB4, HSPH1, HTR1F, HTR2C, HYCC1, HYLS1, IAPP, IARS2, ICE2, IDI2, IDS, IFNA2, IFNA6, IFNA8, IFNE, IFNL2, IFT56, IGFL1, IGSF3, IGSF6, IKZF5, IL12A, IL15, IL17F, IL18R1, IL1A, IL1B, IL20, IL20RA, IL22, IL26, IL2RA, IL2RB, IL33R, IL36G, IL4, IL7R, IMMT, ING3, INHBA, INPP4B, INSM1, INTS6, INTS8, INVS, IPMK, IQCH, IQCJ, IQCK, IQGAP1, IQGAP2, IQUB, IREB2, IRF2BP1, IRF2BPL, IRF9, ISCA1, ITGA8, ITSN1, JAZF1, JCAD, JCHAIN, JMJD6, KALRN, KASH5, KAT6B, KBTBD12, KBTBD6, KCNA4, KCNAB1, KCNE2, KCNH8, KCNJ13, KCNK1, KCNS3, KCNV1, KCTD20, KCTD3, KCTD7, KDELR1, KDM2A, KERA, KGD4, KHDC4, KHDRBS1, KIAA0825, KIF15, KIF23, KIF25, KIF2A, KIF3A, KIFAP3, KIR3DL2, KLC4, KLF2, KLF8, KLHDC1, KLHL15, KLHL32, KLHL38, KLHL9, KLK13, KLK2, KLRC4, KRAS, KRIT1, KRR1, KRT222, KRT6A, KRT75, KRTAP1-5, KRTAP19-5, L2HGDH, L3HYPDH, L3MBTL4, LACTB, LAMA1, LAMB1, LAP3, LAPTM4A, LAPTM5, LARGE1, LAYN, LCLAT1, LCOR, LCTL, LEFTY2, LEMD3, LEPR, LETM2, LGI1, LGMN, LGSN, LHCGR, LHFPL1, LHX8, LIAT1, LIMK2, LIN28B, LINS1, LIPI, LMCD1, LMOD2, LMOD3, LMX1A, LNPK, LPXN, LRCH1, LRCH4, LRFN4, LRIT2, LRP11, LRRC18, LRRC34, LRRC3C, LRRC57, LRRC7, LRRC8B, LRRCC1, LRRK1, LRRK2, LRRN3, LSM12, LSM5, LTBP2, LTBP4, LUM, LUZP2, LY6K, LY75, LYAR, LYSMD2, LYST, M1AP, MACIR, MAFA, MAGEE2, MAGOH, MAGOHB, MAGT1, MAJIN, MAMDC2, MAN1A1, MAP10, MAP3K1, MAP3K12, MAP4, MAP4K5, MAPDA, MAPKAPK5, MAPKBP1, MARCHF8, MARS2, MARVELD2, MARVELD3, MATCAP2, MATN1, MATN3, MBLAC2, MBTPS2, MCCC2, MCHR2, MCM9, MCOLN2, MCOLN3, MCTP1, MCUB, MDC1, MED12L, MED17, MED27, MED4, MEF2C, MEIS2, MEMO1, MESP1, MEST, METAP1D, METTL8, METTL9, MFSD1, MFSD2A, MFSD2B, MGAT2, MGAT4D, MGAT5B, MGST1, MINAR1, MINAR2, MISO1, MITD1, MIX23, MKS1, MLF1, MLH3, MLIP, MLPH, MMD, MMP13, MMRN1, MNDA, MOB4, MON1B, MORC2, MORN2, MOSMO, MPDU1, MPDZ, MPHOSPH10, MPV17, MRGPRF, MROH9, MRPL14, MRPL15, MRPL17, MRPL19, MRPL2, MRPL27, MRPL30, MRPL33, MRPL43, MRPL47, MRPL50, MRPS27, MRPS5, MRPS6, MRS2, MS4A2, MS4A4A, MS4A7, MSANTD3-TMEFF1, MSR1, MSRB3, MSTN, MT1F, MTA3, MTAP, MTCP1, MTERF1, MTHFD2L, MTMR12, MTMR7, MTRF1, MTTP, MUCL3, MUSK, MX1, MYCT1, MYD88, MYF5, MYOM2, MYOT, MYOZ2, MYOZ3, NAA11, NAAA, NAALAD2, NAIP, NALF1, NANOGNB, NAP1L1, NARS2, NCAM1, NCAPG2, NCKAP5, NDFIP1, NDUFA5, NDUFAF6, NDUFB9, NDUFS7, NENF, NET1, NETO1, NEUROD1, NEUROD6, NEUROG2, NF1, NFU1, NFYB, NHLH2, NIP7, NIPAL2, NIPAL3, NIPSNAP3A, NKAIN1, NKAIN2, NKX3-2, NLRP1, NME3, NME6, NME7, NNMT, NOG, NOLC1, NOP58, NOX1, NPAS4, NPAT, NPEPPS, NPFFR2, NPHP1, NPHP3, NPM1, NPPC, NPTX1, NR0B2, NR1I2, NR2C1, NRAS, NRF1, NRP1, NRXN1, NSA2, NSD1, NSG2, NSMCE3, NSMCE4A, NT5C1B, NT5C1B-RDH14, NT5DC1, NT5DC4, NT5E, NTM, NUCKS1, NUDCD1, NUDT11, NUDT15, NUDT19, NUDT2, NUFIP1, NUP133, NUP160, NUP98, NYAP2, OAS3, OAT, OCSTAMP, OGN, OLFM3, OMD, OMG, OOEP, OOSP2, OPN1SW, OPRM1, OR10AG1, OR11H6, OR13C5, OR2A4, OR52A1, ORC2, OSM, OSMR, OSTF1, OSTN, OTP, OTUD6B, OTULIN, OVCA2, OVOL1, OXCT1, OXGR1, OXNAD1, P2RY10, P2RY14, P4HA3, PABIR3, PABPC3, PABPC5, PACRG, PADI2, PAFAH1B2, PAFAH2, PAH, PAK1, PAK4, PAM, PANK1, PAOX, PAPOLB, PAQR7, PAQR8, PATE2, PATZ1, PAX3, PAX9, PCBP1, PCBP2, PCDH12, PCDH7, PCDH9, PCDHA2, PCDHA9, PCDHAC1, PCDHB15, PCDHB3, PCDHB4, PCDHGA1, PCGF6, PCMT1, PCMTD2, PCNX2, PCSK2, PCYT1B, PDCD2, PDCL3, PDE10A, PDE1A, PDE1C, PDE4B, PDF, PDGFD, PDHB, PDK4, PDLIM5, PDPN, PDZRN4, PEX1, PF4V1, PGM2, PGM2L1, PHACTR1, PHEX, PHOX2A, PIAS1, PIAS2, PIBF1, PIGF, PIGG, PIGL, PIK3AP1, PIK3C2G, PINX1, PIP5K1B, PITX2, PJA1, PLA2G4E, PLAAT5, PLAUR, PLCD1, PLCXD3, PLEK, PLEKHA7, PLEKHG7, PLK4, PLN, PLOD2, PLPPR1, PLSCR1, PLSCR3, PLSCR4, PLXNA4, PLXNB3, PLXNC1, PMP22, PMPCB, PNISR, PNO1, PNPLA4, PNRC2, POGLUT2, POGLUT3, POLD3, POLH, POLK, POLR1F, POLR2J3, POLR3A, POMP, POPDC2, POSTN, POU1F1, POU4F1, PPIG, PPIL3, PPP1R36, PPP1R3A, PPP1R3C, PPP1R3E, PPP2R2A, PPP2R2B, PPP2R5C, PPP3CB, PPP3R1, PPP3R2, PPWD1, PRDM1, PRDM10, PRDM13, PRDM8, PRH2, PRICKLE2, PRKACB, PRLHR, PRMT2, PRPF38A, PRR13, PRRC2C, PRRT4, PRXL2C, PSEN1, PSG5, PSMA5, PSMB9, PSTK, PSTPIP1, PTGES3L-AARSD1, PTGFRN, PTGS1, PTH, PTH2R, PTP4A2, PTPN22, PTPN4, PTPN5, PTPRE, PTPRZ1, PTX3, PUM1, PURG, PUS7, PWWP2A, PXYLP1, RAB20, RAB29, RAB30, RAB39A, RAB6C, RABGAP1L, RABGEF1, RABL2B, RAD54L, RAD9B, RAG2, RAI2, RALA, RALYL, RANGRF, RAP2A, RAPGEF5, RAPGEF6, RASGRP3, RASL11A, RB1, RBKS, RBM11, RBM15, RBM20, RBM25, RBM4, RBM46, RBMS1, RBP4, RBPJ, RCCD1, RCE1, RCOR1, RDH14, REDIC1, REG3G, RELCH, RETREG1, RFC2, RFESD, RFPL1, RFPL4B, RFX3, RGL1, RGPD4, RGPD6, RGPD8, RGS18, RGS21, RGS5, RGSL1, RHOJ, RIC1, RIPOR2, RLIG1, RMDN1, RNASE4, RNASEH2B, RNF103, RNF111, RNF128, RNF141, RNF182, RNF186, RNF32, RNF7, RNFT1, RNPC3, ROBO3, ROPN1, RORC, RP2, RPA3, RPAIN, RPE65, RPEL1, RPIA, RPL23, RPL26L1, RPL27A, RPL28, RPL34, RPL36A-HNRNPH2, RPL7, RPP30, RPS2, RPS29, RPS6KA3, RPS6KA6, RPUSD4, RRAGA, RRM2B, RSPH3, RSPO3, RSPRY1, RSRC1, RTL10, RTL4, RUBCN, RUNDC1, RUNDC3A, RUNX1, RWDD2A, RWDD3, RWDD4, RXFP1, SAA2, SALL3, SAMD1, SAMSN1, SANBR, SAR1B, SASS6, SAXO6, SAYSD1, SBSPON, SCAF11, SCAND3, SCD5, SCG2, SCG3, SCGN, SCIN, SCLT1, SCML4, SCN11A, SCP2, SDC3, SDCBP, SEC22A, SEC23IP, SEC61G, SEH1L, SENP5, SEPTIN11, SEPTIN14, SERGEF, SERPINA10, SERPINB10, SERPINB13, SERPINB7, SERPINC1, SESN1, SETD6, SEZ6L, SFRP2, SFTPB, SGSM3, SH2D1A, SH2D1B, SH3BGRL, SH3D19, SH3RF2, SHANK3, SHISA2, SHOC1, SHOX, SHTN1, SIAE, SIGLEC14, SIGLEC6, SIGLEC8, SIGLEC9, SIN3A, SIRPB1, SIRT4, SIRT7, SIX2, SLAIN1, SLC10A6, SLC11A1, SLC11A2, SLC12A1, SLC13A1, SLC14A1, SLC15A2, SLC16A7, SLC16A9, SLC17A1, SLC17A2, SLC17A6, SLC17A8, SLC20A2, SLC22A6, SLC24A1, SLC24A5, SLC25A12, SLC25A14, SLC25A17, SLC25A21, SLC25A24, SLC25A26, SLC25A30, SLC25A40, SLC2A10, SLC2A11, SLC2A2, SLC31A1, SLC31A2, SLC35D3, SLC35H1, SLC37A2, SLC37A3, SLC38A4, SLC39A12, SLC39A8, SLC41A2, SLC44A5, SLC4A1, SLC5A1, SLC60A1, SLC66A3, SLC6A1, SLC6A17, SLC6A5, SLC8A3, SLC9A4, SLC9C2, SLCO4C1, SLF2, SLITRK1, SMARCA1, SMARCAD1, SMARCE1, SMC5, SMDT1, SMIM18, SMIM21, SMN1, SMN2, SMYD2, SMYD3, SNAP23, SNAP29, SNAP47, SNCA, SNRNP35, SNRNP48, SNX10, SNX5, SOCS3, SOCS4, SOCS5, SOSTDC1, SOX1, SOX2, SOX3, SOX30, SOX7, SP100, SP4, SPAG16, SPAM1, SPAST, SPATA18, SPATA31A6, SPATA9, SPATS2, SPCS1, SPDL1, SPDYA, SPEF2, SPHKAP, SPINK1, SPMIP2, SPO11, SPP1, SPRED2, SPTSSB, SRCAP, SRR, SS18, SSPN, SSR1, SSRP1, SSTR1, ST18, ST3GAL4, ST3GAL6, ST6GALNAC5, ST8SIA1, ST8SIA6, STAU2, STEAP4, STK32B, STMND1, STOML3, STX12, STXBP5L, STYXL2, SUMF1, SUMO4, SUPT3H, SURF4, SUSD5, SVOPL, SWAP70, SWSAP1, SYCP1, SYCP2, SYCP2L, SYNJ1, SYNPO2, SYPL1, SYT1, SYT14, TACR2, TAF3, TAF8, TAFA2, TAFA4, TANC1, TAP1, TAS2R20, TAS2R30, TAS2R4, TASOR, TBC1D32, TBC1D8B, TBK1, TBP, TBR1, TBX18, TBX20, TBX3, TBX5, TCEAL6, TCEAL9, TCFL5, TCHH, TCHHL1, TCN2, TCP1, TDO2, TDRD15, TDRD9, TECPR2, TECRL, TECTB, TEFM, TEKT1, TENM3, TERF2, TET2, TEX12, TEX15, TEX2, TEX36, TFIP11, TGFBR1, TGFBR3, THBS4, THG1L, THRA, THRAP3, THSD7A, THSD7B, THUMPD3, TIA1, TIGD4, TIGD5, TIGIT, TIPIN, TLCD4, TLCD4-RWDD3, TLL1, TLR10, TLX1, TM2D1, TM4SF1, TM4SF4, TMBIM4, TMC7, TMED3, TMED5, TMED7-TICAM2, TMEFF1, TMEFF2, TMEM100, TMEM117, TMEM120B, TMEM128, TMEM132B, TMEM138, TMEM169, TMEM185A, TMEM186, TMEM196, TMEM198, TMEM219, TMEM220, TMEM236, TMEM240, TMEM243, TMEM255A, TMEM26, TMEM35A, TMEM64, TMEM70, TMEM71, TMLHE, TMPRSS12, TMSB15B, TNFAIP3, TNFAIP6, TNFRSF6B, TNFSF4, TNIP2, TOB1, TOMM22, TOMM70, TOPORS, TOX3, TP53RK, TP53TG3, TP53TG3B, TP53TG3C, TP53TG3D, TPD52L3, TPP2, TPR, TPRA1, TRABD2A, TRAPPC3L, TRAPPC6B, TRHDE, TRIM35, TRIM46, TRIM55, TRIM59, TRIM9, TRIP12, TRMT6, TRNAU1AP, TRPC3, TRPC4, TRPC5, TRPC6, TRPM8, TRRAP, TSBP1, TSEN2, TSHZ3, TSLIG3B, TSNAX, TSR1, TSSK1B, TTC21B, TTC23, TTC38, TUSC1, TUSC3, TWIST1, TXK, TXNDC2, TXNDC9, TYRP1, TYSND1, TYW3, UACA, UBD, UBE2D1, UBE4B, UBR1, UBR3, UBXN4, UCHL3, UCKL1, UCP1, UEVLD, UGT2A3, UGT3A1, UQCC4, UQCC6, UROS, USH2A, USP18, USP22, USP44, USP6, UTP23, UTP3, UTY, VBP1, VCF2, VCPIP1, VHL, VPS13B, VPS25, VPS26B, VPS29, VPS35L, VPS37C, VPS45, VRK1, VSIG1, VSTM2A, VSTM2B, VSTM4, VSX1, VTA1, VWA2, VXN, WBP2NL, WDR44, WDR53, WDR64, WDR72, WDR75, WDR76, WDR89, WDR93, WFDC12, WNT5A, XK, XPC, XPO7, XYLT1, YARS2, YTHDC2, YTHDF2, YTHDF3, ZBED11, ZBTB17, ZBTB24, ZC3H10, ZC3H11A, ZC3H13, ZCCHC10, ZCCHC18, ZCWPW2, ZDHHC21, ZDHHC24, ZFP2, ZFP30, ZFP62, ZFPM2, ZFX, ZFY, ZFYVE26, ZFYVE28, ZHX1, ZHX1-C8orf76, ZIC3, ZIM3, ZKSCAN7, ZMAT4, ZMYM4, ZNF10, ZNF106, ZNF135, ZNF154, ZNF169, ZNF175, ZNF177, ZNF180, ZNF212, ZNF226, ZNF235, ZNF236, ZNF239, ZNF280D, ZNF282, ZNF367, ZNF385B, ZNF385D, ZNF396, ZNF397, ZNF429, ZNF439, ZNF443, ZNF45, ZNF462, ZNF470, ZNF479, ZNF484, ZNF492, ZNF501, ZNF503, ZNF506, ZNF513, ZNF525, ZNF528, ZNF540, ZNF543, ZNF547, ZNF554, ZNF599, ZNF600, ZNF609, ZNF610, ZNF630, ZNF638, ZNF648, ZNF655, ZNF660, ZNF665, ZNF675, ZNF684, ZNF697, ZNF738, ZNF750, ZNF75D, ZNF780A, ZNF790, ZNF799, ZNF80, ZNF804B, ZNF814, ZNF827, ZNF85, ZNF90, ZNF91, ZNF93, ZNF98, ZNG1A, ZNG1B, ZNG1E, ZNG1F, ZNHIT6, ZSCAN16, ZSCAN23, ZSCAN31, ZSCAN32

Column: mmc8.xlsx-Sheet1-Unnamed_49
Genes (1063): A1BG, A4GALT, AASDH, ABCA13, ABCA9, ABCB5, ABCC9, ABCF2-H2BK1, ABTB3, ACAD10, ACAD9, ACER1, ACOT13, ACOT9, ACOX3, ACOXL, ACP2, ACSF3, ACYP2, ADA2, ADAMTS17, ADAMTS4, ADAMTS9, ADAMTSL1, ADCY10, ADD3, ADORA2A, ADSL, ADSS1, AFMID, AGA, AGO3, AGXT, AHRR, AHSG, AIFM2, AKR7L, ALDH3B2, ALG5, ALKBH4, ANAPC7, ANG, ANKRD18A, ANKS4B, ANO7, AP1M1, AP3M2, AP3S1, APOBEC3C, APOBR, APOH, APOL5, AQP4, ARGFX, ARHGAP1, ARHGAP17, ARHGDIB, ARHGEF10, ARMC7, ARMS2, ARPC1A, ARRDC5, ARSL, ART3, ASB13, ASB4, ASB6, ASB8, ASPA, ASS1, ASXL1, ATG16L2, ATG4A, ATG7, ATOH8, ATP5F1A, ATP5MG, ATP6V0B, ATP6V0D2, ATP6V1G2, ATP9A, AVPR1B, AZGP1, B4GALNT3, B4GALT1, BARX2, BATF, BATF2, BCAM, BCAN, BCAS4, BCL11B, BCL7B, BEAN1, BEND5, BEX1, BICD2, BMP7, BRF2, BRINP1, BRK1, C10orf105, C11orf21, C12orf75, C17orf75, C19orf84, C1orf115, C1orf198, C1orf210, C20orf202, C20orf96, C2CD2, C2CD3, C2CD4A, C6orf47, C8orf34, C9orf50, CA13, CACNA1C, CACNA1H, CACNG4, CAMKK1, CAMKMT, CAP1, CAPG, CAPN13, CAPZB, CATSPERG, CAVIN2, CBR1, CCDC116, CCDC169-SOHLH2, CCDC170, CCDC190, CCDC92, CCKBR, CCL1, CCL11, CCL24, CCNO, CCR8, CCS, CD101, CD1C, CD300LB, CD33, CD37, CD3D, CD3G, CD53, CD96, CDC25B, CDH5, CDIPT, CDK14, CDK9, CDX2, CEACAM7, CELF3, CENPA, CENPM, CERS5, CES4A, CFAP43, CFD, CFLAR, CGAS, CHCHD5, CHRDL1, CIMIP6, CKLF-CMTM1, CKS1B, CLCNKA, CLCNKB, CLEC19A, CLEC2B, CLEC4C, CLIP3, CLRN1, CLVS1, CMTM1, CNDP1, CNR2, CNTF, CNTNAP3, COL20A1, COL28A1, COL3A1, COL5A1, COMMD9, COMT, COMTD1, COPS7A, COQ2, CORO7, COX4I1, COX6B2, COX6C, COXFA4, CPS1, CPSF7, CRADD, CRIPTO, CRK, CSDC2, CSF3, CSMD1, CSNK1A1L, CST5, CST6, CT55, CTCFL, CTDSPL, CTLA4, CTSB, CTU1, CUX2, CWF19L1, CXCL12, CXCL17, CYB5R4, CYP2B6, CYP2C18, CYP2C9, CYP2S1, CYP4F12, CYSLTR1, DAND5, DCAF15, DCAF4, DCAKD, DCANP1, DCDC2B, DCLK3, DCSTAMP, DCTD, DDX25, DEDD2, DEFB118, DEPP1, DFFA, DGCR6, DGCR6L, DHRSX, DHX30, DHX37, DIP2C, DISC1, DLK1, DMAC1, DMKN, DMP1, DNAH9, DNAJA4, DNAJC28, DNASE1L3, DPM2, DPYSL3, DTX4, DUSP1, DUSP26, DYNC2I1, EBI3, ECD, ECE1, EEF1AKMT1, EEF1AKMT4-ECE2, EFNA5, EGLN3, EHHADH, EIF2B1, EIF2S3, ELAC1, ELAPOR1, ELFN2, ELOF1, EMG1, EMILIN2, ENPP3, EOLA1, EPDR1, EPHA4, EPHB4, EPO, ERGIC1, ERICH1, ERICH3, ERN2, ETFA, EVX1, EYA1, F11, F13A1, F2RL3, F8, FAHD1, FAM117A, FAM13A, FAM153A, FAM163A, FAM171A2, FAM174B, FAM174C, FAM180A, FAM43B, FAM9A, FAM9B, FAM9C, FBF1, FBLN5, FBXO41, FBXO6, FCAR, FCRL2, FGB, FGF1, FGF14, FGG, FHIP2B, FHOD3, FIG4, FKBP1B, FKBP1C, FOLR2, FOXB1, FOXI2, FOXP3, FRMD5, FSD1, FSHR, FUT2, FUT5, FXYD2, FXYD5, FXYD6-FXYD2, G6PC1, GABRB3, GAGE1, GALM, GALNTL5, GALR2, GAREM2, GAS7, GATA4, GATB, GATD3, GBA1, GBP2, GCSAML, GDF7, GDNF, GDPD4, GET4, GLT1D1, GNA12, GNA15, GNB5, GNGT2, GP2, GP5, GPER1, GPHA2, GPR62, GPR83, GPRIN1, GPX6, GSDMA, GSTZ1, GTF2B, GTF2E1, GTPBP3, H1-7, H2AP, HABP4, HAPLN4, HAUS6, HEATR1, HECTD4, HEPACAM2, HGD, HHIPL1, HIKESHI, HINT1, HLA-DOA, HLA-DPA1, HLA-DQB1, HMSD, HNMT, HOGA1, HRG, HRNR, HS1BP3, HSD3B7, HSFY1, HSFY2, HVCN1, IDH3A, IER3, IFIH1, IFNAR2, IFT22, IFT57, IGDCC3, IGF2, IGFBP1, IGFBPL1, IKBKB, IL17D, IL1R1, IL22RA1, IL31RA, ILK, ING1, INKA2, INMT, INO80C, INPP5E, INSYN2A, IPCEF1, IPO13, IRAK1BP1, ISM2, ISOC2, ITFG2, ITGAD, ITGAX, ITGBL1, ITPRID1, IZUMO4, JPH2, KAZN, KCNA2, KCNE1, KCNH6, KCNJ3, KCNJ9, KCNK6, KDELR2, KDM3B, KIAA1614, KIF13B, KLB, KLHDC8A, KLHL26, KLHL27, KLK11, KNOP1, KNSTRN, KRABD2, KRT35, KRT82, KRTAP2-4, KRTAP24-1, KRTAP6-1, KRTAP6-3, KRTAP9-6, KXD1, KYNU, L3MBTL1, L3MBTL2, LAMC2, LAMTOR1, LAT2, LCE3D, LDHAL6A, LDHC, LDHD, LDLRAD2, LECT2, LEFTY1, LHPP, LIAT1, LILRA2, LIPH, LMF1, LNX1, LOC730098, LRCH1, LRP2, LRRC10, LRRC32, LRRC63, LRRD1, LRRTM2, LVRN, LY9, LYPD1, LYPD3, LYRM4, LYRM9, LYSMD4, MAGEC1, MAN1C1, MAP2K4, MAP4, MAP4K2, MAP7D3, MAPK13, MAPK3, MAPKAP1, MARCHF3, MB, MBD3L2, MBD3L3, MBD3L4, MBD3L5, MCEMP1, MCF2L2, MDFI, MDK, MED20, MED21, MEPE, METTL27, METTL2A, METTL2B, MFAP4, MICB, MIGA2, MIMS1, MIMS2, MLXIPL, MMAB, MMP3, MOB2, MOG, MPI, MPL, MRPL12, MRPL28, MRPL49, MRPS17, MRPS18C, MRPS2, MRPS26, MRPS27, MS4A10, MS4A15, MS4A3, MSANTD1, MT1A, MTFMT, MTFR1L, MUC7, MUL1, MVB12B, MXRA5, MYCBP2, MYO1G, MYO9B, MYZAP, N4BP3, NAA60, NAIF1, NANP, NAP1L1, NAPA, NCAN, NCKAP1L, NDUFC1, NEK4, NETO1, NFIB, NGRN, NHLRC1, NIPAL3, NKAPD1, NKAPL, NKX3-1, NKX6-1, NLN, NLRP1, NLRP10, NLRP12, NMNAT2, NOCT, NOM1, NOMO1, NOMO3, NOP9, NOS3, NOSTRIN, NOTCH4, NOTO, NOX1, NPHS2, NPL, NPR1, NPRL3, NR1H3, NR2F2, NR5A2, NRL, NRP1, NRP2, NRSN1, NSFL1C, NSMCE1, NTRK3, NUDT12, NUP133, NUP42, NUP93, NUP98, NUPR2, NUSAP1, NXPE1, NXPH2, NYX, OAF, OPN4, OR51E2, OR52E8, OR5H14, OST4, OTUB1, OXER1, P2RY1, PABIR3, PADI3, PAGE4, PAGR1, PAM16, PANK2, PAQR9, PARP12, PARVB, PARVG, PATE1, PATZ1, PAX4, PCCB, PCDHA13, PCDHA4, PCDHA5, PCED1A, PCNP, PCYT1A, PDCD5, PDCD6, PDE8B, PDIA6, PDXP, PDZD2, PENK, PEX12, PEX19, PEX7, PFKL, PGAM4, PGAM5, PGAP3, PGBD4, PGM5, PHACTR1, PHETA2, PHKA2, PHLPP2, PIERCE1, PIGH, PIGR, PIGT, PIM2, PLA2G2D, PLA2G2E, PLA2G3, PLA2R1, PLAC8, PLEKHA8, PLEKHB2, PLEKHG3, PLEKHM1, PLEKHO2, PLET1, PLIN1, PLPBP, PLVAP, PLXDC1, PML, PMM1, PNPO, PODN, POGLUT1, POLDIP3, PON1, POU2AF1, POU2F2, PPID, PPP1CC, PPP1R14A, PPP1R17, PPP2R2C, PPT1, PRCD, PRDM7, PRKN, PRKRIP1, PROC, PROK1, PRR15, PRRT2, PRSS50, PRY, PRY2, PSMB6, PSMC4, PTGER4, PTPRCAP, PUF60, PWP1, PWP2, PWWP2A, PYCARD, PYCR2, PYGM, QDPR, QNG1, QRFPR, R3HCC1, RAB11FIP3, RAB38, RAD21L1, RAD9A, RAE1, RANBP3, RASGEF1A, RASGEF1C, RASGRF1, RASGRP4, RASSF4, RBM4, RC3H1, RCN3, RECQL5, REXO4, RFTN1, RFX4, RFX6, RGS7, RGS8, RGS9BP, RHOH, RHOXF2, RHOXF2B, RNF166, RNF168, RNF175, RNF213, RNF32, ROBO4, RPL15, RPL24, RPL27A, RPL41, RPS27L, RPS28, RRBP1, RTL8C, RXFP2, RXFP3, SAR1A, SATL1, SAXO2, SBSN, SCD5, SCFD2, SCUBE1, SDHAF2, SDR9C7, SEC11A, SEMA5B, SERF1A, SERF1B, SERPINA1, SERPIND1, SERTAD4, SFRP1, SGSH, SH2B3, SH2D5, SHOX, SHROOM1, SIAH3, SIK3, SIRT5, SIX3, SIX5, SIX6, SLC10A4, SLC10A7, SLC12A3, SLC12A6, SLC13A5, SLC17A4, SLC19A3, SLC1A2, SLC22A13, SLC22A17, SLC22A23, SLC24A4, SLC25A11, SLC25A29, SLC25A41, SLC26A9, SLC27A1, SLC29A3, SLC2A14, SLC2A3, SLC2A4, SLC35D4, SLC38A10, SLC38A7, SLC39A13, SLC39A2, SLC39A3, SLC39A8, SLC41A1, SLC4A5, SLC5A10, SLC5A5, SLC5A9, SLC60A2, SLC9A1, SLC9A9, SLCO1C1, SLCO2A1, SLCO3A1, SLCO4A1, SLN, SMCO1, SMCO2, SMG7, SNAI1, SNAI3, SNIP1, SNORC, SNX20, SNX5, SOHLH2, SORBS1, SORCS3, SOX12, SOX18, SP140L, SP6, SPACA9, SPATA12, SPATA2L, SPATA3, SPEM1, SPIB, SPINDOC, SPN, SPRR2A, SPRR2D, SPRR2E, SPRYD4, SPSB4, SPTBN1, SPTBN4, SRA1, SRF, SRL, SRM, ST7, STAMBPL1, STARD3, STARD9, STAT1, STAU2, STIM1, STRADA, STX1B, STXBP1, SUMO3, SVEP1, SYNGR1, SYNPO2L, SYT15, SYT17, SYT4, TAC4, TADA3, TAF11, TAF8, TAL1, TAS1R3, TBC1D26, TBCC, TCAIM, TCEA3, TCEAL7, TCFL5, TCIRG1, TDP2, TEF, TERF2, TEX19, TFCP2, TGFBRAP1, TGM4, THAP8, THOC3, TIFAB, TIMM10, TIPE3, TKTL1, TKTL2, TLR3, TLX2, TM4SF5, TM6SF2, TMBIM1, TMBIM4, TMCO5A, TMEM101, TMEM106C, TMEM119, TMEM132C, TMEM132E, TMEM145, TMEM151B, TMEM178A, TMEM212, TMEM213, TMEM252, TMEM253, TMEM254, TMEM35B, TMEM53, TMEM94, TMIGD1, TMPRSS13, TMPRSS15, TNF, TNFAIP2, TOR2A, TP63, TPM1, TPRG1L, TRAK1, TRAT1, TREM1, TREML2, TRIM29, TRIM45, TRIM46, TRIM49, TRIM49C, TRIM71, TRMT61A, TRNP1, TRNT1, TSFM, TSPAN31, TTBK1, TTC3, TTC31, TTF1, TTN, TXN2, TXNL4B, TYW1, UBA52, UBE2D4, UBE2G1, UBE2QL1, UBE3C, UBE4B, UBR2, UBR4, UCK2, UGT2B4, UPB1, UPK1A, UPK3A, UPP2, URB2, UROS, USP33, UTP20, UTY, VDR, VEGFD, VENTX, VIPR1, VMA22, VMAC, VPS13B, VPS9D1, VSTM2L, VWA3B, VWA5A, VWC2L, WDR37, WDR59, WLS, WNT9B, WTIP, WWP2, XIRP1, XIRP2, XKR7, XKRX, XPNPEP2, YBX1, YPEL3, ZBTB3, ZC2HC1C, ZDHHC19, ZDHHC23, ZFP14, ZFP36, ZFP41, ZFR2, ZG16, ZIC4, ZIK1, ZMYND19, ZNF136, ZNF138, ZNF143, ZNF19, ZNF215, ZNF226, ZNF250, ZNF254, ZNF280C, ZNF283, ZNF319, ZNF334, ZNF33A, ZNF347, ZNF410, ZNF430, ZNF436, ZNF468, ZNF485, ZNF493, ZNF549, ZNF559-ZNF177, ZNF563, ZNF565, ZNF57, ZNF576, ZNF599, ZNF66, ZNF676, ZNF724, ZNF728, ZNF746, ZNF765, ZNF771, ZNF783, ZNF784, ZNF793, ZNF816-ZNF321P, ZNF835, ZNF875, ZNF879, ZNF880, ZNF91, ZSCAN32
